Paper: PMC6731210 (part 6 of 8)
Source: Rummagene, which extracts columns of genes from supplementary tables. Genes are given as human symbols even where the study used another organism, and not in the table's order.

Column: mmc3.xlsx-fdr_bp_mm-Unnamed_103
Caption: BiNGO analysis of enriched DEGs
Genes (8): FAM117B, WDTC1, DCBLD1, NPIPB5, TUFT1, CCND1, CDC42EP3, TMEM230

Column: mmc3.xlsx-fdr_bp_mm-Unnamed_104
Caption: BiNGO analysis of enriched DEGs
Genes (6): SYT7, ADSS1, ANKRD29, KIF5B, MOSPD2, SKI

Column: mmc3.xlsx-fdr_bp_mm-Unnamed_105
Caption: BiNGO analysis of enriched DEGs
Genes (8): ZNF239, MOSPD1, ANKRD27, TENM3, UEVLD, COL3A1, WWC3, VEZT

Column: mmc3.xlsx-fdr_bp_mm-Unnamed_106
Caption: BiNGO analysis of enriched DEGs
Genes (8): EP300, AHI1, TAOK3, ZNF234, PRXL2B, ATP8B3, IFI27L2, STRN4

Column: mmc3.xlsx-fdr_bp_mm-Unnamed_107
Caption: BiNGO analysis of enriched DEGs
Genes (8): RGS9, GNAL, ZMYND8, SLC29A3, TFPT, WFS1, ZFAND2A, CCDC9

Column: mmc3.xlsx-fdr_bp_mm-Unnamed_108
Caption: BiNGO analysis of enriched DEGs
Genes (8): NAT1, PDGFRB, ZG16B, DMAC2, MIA2, PALMD, HDAC11, SHKBP1

Column: mmc3.xlsx-fdr_bp_mm-Unnamed_109
Caption: BiNGO analysis of enriched DEGs
Genes (7): PELI2, ALPP, CENPN, OSR2, IFIT1, BICDL1, NT5DC2

Column: mmc3.xlsx-fdr_bp_mm-Unnamed_110
Caption: BiNGO analysis of enriched DEGs
Genes (9): ATAD1, CYBRD1, SCARA3, GNB4, NRIP1, RPS27L, GBA2, PPP3CB, EBAG9

Column: mmc3.xlsx-fdr_bp_mm-Unnamed_111
Caption: BiNGO analysis of enriched DEGs
Genes (8): IFT27, YPEL3, LRIG1, KIAA0930, CDK7, TPRA1, PTGS2, NUDCD1

Column: mmc3.xlsx-fdr_bp_mm-Unnamed_112
Caption: BiNGO analysis of enriched DEGs
Genes (9): ADPRHL1, TCF4, PTGS1, PRXL2C, SCCPDH, GLIPR2, LIMS2, LRIG3, PPP2R1B

Column: mmc3.xlsx-fdr_bp_mm-Unnamed_113
Caption: BiNGO analysis of enriched DEGs
Genes (6): DEGS1, PDK4, TRMT10C, CCDC159, PLOD1, GGA1

Column: mmc3.xlsx-fdr_bp_mm-Unnamed_114
Caption: BiNGO analysis of enriched DEGs
Genes (9): ZFP64, PSMB7, AMOTL2, GOLM1, SASH1, LMTK2, PDK3, IL1RAP, ZCCHC24

Column: mmc3.xlsx-fdr_bp_mm-Unnamed_115
Caption: BiNGO analysis of enriched DEGs
Genes (7): PSMB4, SMAGP, SLC30A1, CNOT3, EFEMP1, ALPI, TCFL5

Column: mmc3.xlsx-fdr_bp_mm-Unnamed_116
Caption: BiNGO analysis of enriched DEGs
Genes (8): IL7R, CYSRT1, HEG1, REPS1, ATAD3B, RCAN3, DYNC2H1, SRPX2

Column: mmc3.xlsx-fdr_bp_mm-Unnamed_117
Caption: BiNGO analysis of enriched DEGs
Genes (9): GATB, SLC35E2B, NEGR1, NPNT, MAP3K8, CFAP263, RNF182, UCP2, SRRM2

Column: mmc3.xlsx-fdr_bp_mm-Unnamed_118
Caption: BiNGO analysis of enriched DEGs
Genes (6): MR1, ZNF445, CMTM3, RNF181, FBN1, TMEM64

Column: mmc3.xlsx-fdr_bp_mm-Unnamed_119
Caption: BiNGO analysis of enriched DEGs
Genes (8): MAP3K6, ZNF532, EXTL3, HAGHL, IL15RA, PRXL2A, TNFAIP2, PDGFRL

Column: mmc3.xlsx-fdr_bp_mm-Unnamed_120
Caption: BiNGO analysis of enriched DEGs
Genes (7): ARID3A, TNFAIP3, SLC8B1, ZNF224, SERINC2, TANC2, PIAS3

Column: mmc3.xlsx-fdr_bp_mm-Unnamed_121
Caption: BiNGO analysis of enriched DEGs
Genes (9): MID2, ATP6V0E1, SGPP1, SCAF4, RNPEPL1, TRMT10C, IGFN1, KMT5C, DMKN

Column: mmc3.xlsx-fdr_bp_mm-Unnamed_122
Caption: BiNGO analysis of enriched DEGs
Genes (9): PSCA, LRRC20, SH3YL1, PLAAT3, FST, ZDHHC14, RERG, ARRDC3, SMAGP

Column: mmc3.xlsx-fdr_bp_mm-Unnamed_123
Caption: BiNGO analysis of enriched DEGs
Genes (8): CTTNBP2NL, TTC28, TMEM158, HNRNPUL1, MEIS1, P3H2, TMEM64, FBXW9

Column: mmc3.xlsx-fdr_bp_mm-Unnamed_124
Caption: BiNGO analysis of enriched DEGs
Genes (6): TMEM222, KRT7, CCDC9, PDE7B, DOK4, PSMB8

Column: mmc3.xlsx-fdr_bp_mm-Unnamed_125
Caption: BiNGO analysis of enriched DEGs
Genes (8): ZNF529, VEPH1, LRRC20, SIRAL2, LASP1, SSBP2, MZF1, CPT1C

Column: mmc3.xlsx-fdr_bp_mm-Unnamed_126
Caption: BiNGO analysis of enriched DEGs
Genes (5): PSMB9, ABCE1, FAM20C, CIBAR1, ZIC2

Column: mmc3.xlsx-fdr_bp_mm-Unnamed_127
Caption: BiNGO analysis of enriched DEGs
Genes (7): MAPK8IP1, SRCIN1, FJX1, EFHD2, FABP5, MAN1A1, SSBP3

Column: mmc3.xlsx-fdr_bp_mm-Unnamed_128
Caption: BiNGO analysis of enriched DEGs
Genes (7): CENPN, HLA-E, MPND, PLA2R1, CA9, PSMD11, ZNF213

Column: mmc3.xlsx-fdr_bp_mm-Unnamed_129
Caption: BiNGO analysis of enriched DEGs
Genes (5): IFT57, EFHD1, POR, PSMD14, COQ8A

Column: mmc3.xlsx-fdr_bp_mm-Unnamed_130
Caption: BiNGO analysis of enriched DEGs
Genes (6): MYBL1, SLC27A2, CAPS2, ARHGEF25, NOTUM, KATNAL2

Column: mmc3.xlsx-fdr_bp_mm-Unnamed_131
Caption: BiNGO analysis of enriched DEGs
Genes (7): TGIF1, DLX1, INSL4, YPEL3, HSBP1L1, KLHL15, ZBTB20

Column: mmc3.xlsx-fdr_bp_mm-Unnamed_132
Caption: BiNGO analysis of enriched DEGs
Genes (7): LIMS2, HNMT, BLM, TLN2, DTX3L, NPR3, MRTFA

Column: mmc3.xlsx-fdr_bp_mm-Unnamed_133
Caption: BiNGO analysis of enriched DEGs
Genes (7): SAT1, SHROOM3, KLHL17, ZDHHC23, COL25A1, KHDRBS3, TLN1

Column: mmc3.xlsx-fdr_bp_mm-Unnamed_134
Caption: BiNGO analysis of enriched DEGs
Genes (7): OBSL1, TRAF2, SLC1A1, ETV1, GREB1L, DLX4, MYLK3

Column: mmc3.xlsx-fdr_bp_mm-Unnamed_135
Caption: BiNGO analysis of enriched DEGs
Genes (8): SLC22A4, RTN4RL2, CREM, SLC1A3, ANKRD13B, NOL9, CXCL16, TENT5A

Column: mmc3.xlsx-fdr_bp_mm-Unnamed_136
Caption: BiNGO analysis of enriched DEGs
Genes (8): ADRA2C, FUOM, SLC22A3, FOXQ1, CHPF, SYNGR3, NREP, KLHL13

Column: mmc3.xlsx-fdr_bp_mm-Unnamed_137
Caption: BiNGO analysis of enriched DEGs
Genes (7): TUSC1, SLC1A5, DUSP23, ETV4, TRANK1, FBXO46, STK10

Column: mmc3.xlsx-fdr_bp_mm-Unnamed_138
Caption: BiNGO analysis of enriched DEGs
Genes (6): ESRP2, NDRG2, CYSRT1, TWIST1, SESN3, CAMK2N2

Column: mmc3.xlsx-fdr_bp_mm-Unnamed_139
Caption: BiNGO analysis of enriched DEGs
Genes (8): MPC2, SCMH1, FBXO41, MYL12A, DGLUCY, METTL27, ACOX3, DDX60

Column: mmc3.xlsx-fdr_bp_mm-Unnamed_140
Caption: BiNGO analysis of enriched DEGs
Genes (8): MYL12B, FBXO42, ISOC1, EMC4, TRABD, SESN2, CUEDC1, PLS3

Column: mmc3.xlsx-fdr_bp_mm-Unnamed_141
Caption: BiNGO analysis of enriched DEGs
Genes (7): SLC16A6, MEAK7, NPHP4, SLC24A1, NHERF2, PLS1, STRIP1

Column: mmc3.xlsx-fdr_bp_mm-Unnamed_142
Caption: BiNGO analysis of enriched DEGs
Genes (6): KCMF1, ZNF827, GPC5, SNN, PRPH, PIM3

Column: mmc3.xlsx-fdr_bp_mm-Unnamed_143
Caption: BiNGO analysis of enriched DEGs
Genes (6): KLHL29, SLC25A45, ARGLU1, SPTSSA, ASAP3, GTF2A2

Column: mmc3.xlsx-fdr_bp_mm-Unnamed_144
Caption: BiNGO analysis of enriched DEGs
Genes (8): ACSS2, SLC16A3, KANSL1L, FBXW9, SPTBN2, CCDC134, MED30, TMEM201

Column: mmc3.xlsx-fdr_bp_mm-Unnamed_145
Caption: BiNGO analysis of enriched DEGs
Genes (6): ZNF428, EMC7, SLC35E4, LUZP2, PITX1, PRNP

Column: mmc3.xlsx-fdr_bp_mm-Unnamed_146
Caption: BiNGO analysis of enriched DEGs
Genes (6): SIRAL2, SEMA3D, CBS, NHSL3, HMGA2, KPNA1

Column: mmc3.xlsx-fdr_bp_mm-Unnamed_147
Caption: BiNGO analysis of enriched DEGs
Genes (6): CAVIN1, MYLIP, FAM241B, SEMA3B, ISG15, BMF

Column: mmc3.xlsx-fdr_bp_mm-Unnamed_148
Caption: BiNGO analysis of enriched DEGs
Genes (6): BMP6, KDSR, TOP2B, CAVIN3, S100A2, PRR5L

Column: mmc3.xlsx-fdr_bp_mm-Unnamed_149
Caption: BiNGO analysis of enriched DEGs
Genes (5): PTK2B, CD276, HIP1, RFTN1, ISG20

Column: mmc3.xlsx-fdr_bp_mm-Unnamed_150
Caption: BiNGO analysis of enriched DEGs
Genes (7): TENM3, BMP2, PLEKHA6, BNIP2, FOXP1, FZR1, FAM227A

Column: mmc3.xlsx-fdr_bp_mm-Unnamed_152
Caption: BiNGO analysis of enriched DEGs
Genes (8): POLE4, FRMD6, NEK6, ATP5F1C, ZFAND2A, ZNF503, TAB1, OLFM1

Column: mmc3.xlsx-fdr_bp_mm-Unnamed_153
Caption: BiNGO analysis of enriched DEGs
Genes (6): CITED4, MAL2, ACAP3, ARMCX2, NEK7, ADGRD1

Column: mmc3.xlsx-fdr_bp_mm-Unnamed_154
Caption: BiNGO analysis of enriched DEGs
Genes (7): NUDT8, ACTC1, PICALM, FRMD6, SIPA1L3, HTR1D, MROH6

Column: mmc3.xlsx-fdr_bp_mm-Unnamed_155
Caption: BiNGO analysis of enriched DEGs
Genes (6): RABL2B, BAK1, MYO15B, CMSS1, GSK3B, MEOX1

Column: mmc3.xlsx-fdr_bp_mm-Unnamed_156
Caption: BiNGO analysis of enriched DEGs
Genes (7): ROBO1, FUZ, ERCC1, S100A3, IRX5, SNED1, DPY19L3

Column: mmc3.xlsx-fdr_bp_mm-Unnamed_157; mmc3.xlsx-fdr_cc_mm-Unnamed_157
Caption: BiNGO analysis of enriched DEGs
Genes (6): SLC67A1, COL7A1, PRR7, SLC25A53, TXNRD2, ARPC5

Column: mmc3.xlsx-fdr_bp_mm-Unnamed_158
Caption: BiNGO analysis of enriched DEGs
Genes (7): ERCC6, TXNRD1, ROR2, LAMC3, DNER, STAC2, HPS5

Column: mmc3.xlsx-fdr_bp_mm-Unnamed_159
Caption: BiNGO analysis of enriched DEGs
Genes (7): LRRCC1, KIAA1958, FBXO32, OTUD1, TRABD2B, EFL1, FAM8A1

Column: mmc3.xlsx-fdr_bp_mm-Unnamed_160
Caption: BiNGO analysis of enriched DEGs
Genes (5): PLCL2, RAB8B, ARHGEF10L, OTUD3, GOLGA8A

Column: mmc3.xlsx-fdr_bp_mm-Unnamed_161
Caption: BiNGO analysis of enriched DEGs
Genes (6): IPO13, TRABD2B, ZCCHC24, PFKFB2, NUCKS1, KLF4

Column: mmc3.xlsx-fdr_bp_mm-Unnamed_162
Caption: BiNGO analysis of enriched DEGs
Genes (6): PTPN14, VAV3, FBXO30, PPP1R9A, RNASEH2C, CDA

Column: mmc3.xlsx-fdr_bp_mm-Unnamed_163
Caption: BiNGO analysis of enriched DEGs
Genes (8): BCL7A, ASS1, CCDC28B, STRADB, SMC5, IGSF10, RNASEH2C, TSACC

Column: mmc3.xlsx-fdr_bp_mm-Unnamed_164
Caption: BiNGO analysis of enriched DEGs
Genes (8): TIMM17B, HEG1, TROAP, NPIPB15, ENOX1, MINDY3, SP2, ARHGAP44

Column: mmc3.xlsx-fdr_bp_mm-Unnamed_165
Caption: BiNGO analysis of enriched DEGs
Genes (5): CNPPD1, FOXO6, NOXA1, MARCKS, ELK3

Column: mmc3.xlsx-fdr_bp_mm-Unnamed_166
Caption: BiNGO analysis of enriched DEGs
Genes (8): ZNF385A, HPSE, EPS8, WWC3, PARP9, MNMIP1, FOXO4, TSACC

Column: mmc3.xlsx-fdr_bp_mm-Unnamed_167
Caption: BiNGO analysis of enriched DEGs
Genes (7): NIT2, FHIT, ZSCAN31, DDX59, RXYLT1, CCDC24, CROCC

Column: mmc3.xlsx-fdr_bp_mm-Unnamed_168
Caption: BiNGO analysis of enriched DEGs
Genes (6): BCAR3, KRCC1, ZDHHC14, NREP, ZMIZ1, KLF9

Column: mmc3.xlsx-fdr_bp_mm-Unnamed_169
Caption: BiNGO analysis of enriched DEGs
Genes (8): SNAP25, ESF1, FBXO46, WDR90, GLIS2, WASHC3, PLA2G4A, UGDH

Column: mmc3.xlsx-fdr_bp_mm-Unnamed_170
Caption: BiNGO analysis of enriched DEGs
Genes (7): FOLR1, ZMIZ2, ONECUT2, CTIF, DARS2, ALDH5A1, SZT2

Column: mmc3.xlsx-fdr_bp_mm-Unnamed_171
Caption: BiNGO analysis of enriched DEGs
Genes (8): SSTR1, MYORG, STK36, ITGB5, MPND, MORC4, PABIR3, KRCC1

Column: mmc3.xlsx-fdr_bp_mm-Unnamed_172
Caption: BiNGO analysis of enriched DEGs
Genes (6): HSF2BP, MASTL, DSEL, TLR3, CCDC159, MTCL1

Column: mmc3.xlsx-fdr_bp_mm-Unnamed_173
Caption: BiNGO analysis of enriched DEGs
Genes (8): SPINK6, MDN1, RCN3, AP1S3, MATN2, ECE1, FBXO41, DDX60L

Column: mmc3.xlsx-fdr_bp_mm-Unnamed_174
Caption: BiNGO analysis of enriched DEGs
Genes (5): TBC1D1, AVPI1, FBXO42, TMOD3, LRMDA

Column: mmc3.xlsx-fdr_bp_mm-Unnamed_175
Caption: BiNGO analysis of enriched DEGs
Genes (5): CHAC1, CPA4, LMBRD2, GAMT, KAZN

Column: mmc3.xlsx-fdr_bp_mm-Unnamed_176
Caption: BiNGO analysis of enriched DEGs
Genes (8): MBNL2, CDPF1, DSEL, GLUL, IRF7, ZDHHC23, MYPOP, PPP6R2

Column: mmc3.xlsx-fdr_bp_mm-Unnamed_177
Caption: BiNGO analysis of enriched DEGs
Genes (8): NOL9, RBPMS, AFAP1, CIAO2A, ANXA10, BTBD3, EXO5, SOX4

Column: mmc3.xlsx-fdr_bp_mm-Unnamed_178
Caption: BiNGO analysis of enriched DEGs
Genes (7): GDPD5, TNS2, GFPT2, ATG4A, ZNF428, AP5B1, TRIM69

Column: mmc3.xlsx-fdr_bp_mm-Unnamed_179
Caption: BiNGO analysis of enriched DEGs
Genes (6): AGFG2, SRD5A3, ATAD3B, NKD2, NHSL3, BLVRA

Column: mmc3.xlsx-fdr_bp_mm-Unnamed_180
Caption: BiNGO analysis of enriched DEGs
Genes (7): FAAP100, ZC2HC1A, LIMA1, CREB5, TANC2, SMIM10, B3GALT6

Column: mmc3.xlsx-fdr_bp_mm-Unnamed_181; mmc3.xlsx-fdr_cc_mm-Unnamed_181
Caption: BiNGO analysis of enriched DEGs
Genes (6): TRIM65, TMEM45A, MLXIPL, PARD3, TMEM52B, ZDHHC18

Column: mmc3.xlsx-fdr_bp_mm-Unnamed_182
Caption: BiNGO analysis of enriched DEGs
Genes (6): PTPRE, NEO1, EMC4, LAMA5, HECW2, ACSL1

Column: mmc3.xlsx-fdr_bp_mm-Unnamed_183
Caption: BiNGO analysis of enriched DEGs
Genes (6): SHQ1, APBB2, RBM47, MTUS1, HECW1, TUBGCP6

Column: mmc3.xlsx-fdr_bp_mm-Unnamed_185
Caption: BiNGO analysis of enriched DEGs
Genes (5): MAP7D1, LAMA4, ANKRD29, RUNX1, APBB1

Column: mmc3.xlsx-fdr_bp_mm-Unnamed_186
Caption: BiNGO analysis of enriched DEGs
Genes (5): TRIM62, CRMP1, CARHSP1, SPTSSA, EOGT

Column: mmc3.xlsx-fdr_bp_mm-Unnamed_187
Caption: BiNGO analysis of enriched DEGs
Genes (7): ZG16B, MALL, SAXO6, PTHLH, VPS9D1, SUSD5, MYADM

Column: mmc3.xlsx-fdr_bp_mm-Unnamed_188
Caption: BiNGO analysis of enriched DEGs
Genes (8): RAB40B, OTULINL, PYM1, PTGES, FHL3, SELENOW, KANSL1L, TMEM255B

Column: mmc3.xlsx-fdr_bp_mm-Unnamed_189
Caption: BiNGO analysis of enriched DEGs
Genes (7): ZNF397, TAF1A, IGSF8, EMC7, ARRB1, ANKS6, ITGA2

Column: mmc3.xlsx-fdr_bp_mm-Unnamed_190
Caption: BiNGO analysis of enriched DEGs
Genes (5): FUZ, SMIM19, CIBAR1, SEH1L, ATOH8

Column: mmc3.xlsx-fdr_bp_mm-Unnamed_191
Caption: BiNGO analysis of enriched DEGs
Genes (8): SIDT2, EPS8L1, FBXO32, TMBIM6, SH3BGR, ZNF875, CCN5, CFH

Column: mmc3.xlsx-fdr_bp_mm-Unnamed_192; mmc3.xlsx-fdr_cc_mm-Unnamed_192
Caption: BiNGO analysis of enriched DEGs
Genes (6): SPACA6, MPP1, IGSF3, MDK, GALNT7, WDR62

Column: mmc3.xlsx-fdr_bp_mm-Unnamed_193
Caption: BiNGO analysis of enriched DEGs
Genes (6): GINS4, CERS1, MAOA, SDSL, LAMB3, RAI14

Column: mmc3.xlsx-fdr_bp_mm-Unnamed_194
Caption: BiNGO analysis of enriched DEGs
Genes (8): SPACA9, NBDY, SORBS2, TEDC2, TSHZ1, ANAPC10, GALNT2, HMG20B

Column: mmc3.xlsx-fdr_bp_mm-Unnamed_195
Caption: BiNGO analysis of enriched DEGs
Genes (6): ATP10D, RRP7A, MGST3, NNMT, ME3, ATP2B4

Column: mmc3.xlsx-fdr_bp_mm-Unnamed_196
Caption: BiNGO analysis of enriched DEGs
Genes (8): CNOT3, MPP7, PLAC8, EDIL3, TSHZ2, ATP2B1, ARHGEF25, LENG8

Column: mmc3.xlsx-fdr_bp_mm-Unnamed_197
Caption: BiNGO analysis of enriched DEGs
Genes (7): EID2B, TMTC2, FAM124A, RNF181, SRI, MAPK15, KLHL15

Column: mmc3.xlsx-fdr_bp_mm-Unnamed_198
Caption: BiNGO analysis of enriched DEGs
Genes (7): REEP6, MAPK11, C5AR2, SRM, MEGF8, TRMT2A, FLRT2

Column: mmc3.xlsx-fdr_bp_mm-Unnamed_199
Caption: BiNGO analysis of enriched DEGs
Genes (6): EEPD1, INPP5B, FCMR, KLHL17, DGCR2, IGF2BP1

Column: mmc3.xlsx-fdr_bp_mm-Unnamed_200; mmc3.xlsx-fdr_cc_mm-Unnamed_200
Caption: BiNGO analysis of enriched DEGs
Genes (5): ZSCAN9, E2F5, STC2, PLEK2, INAFM1

Column: mmc3.xlsx-fdr_bp_mm-Unnamed_201
Caption: BiNGO analysis of enriched DEGs
Genes (7): VEZF1, CGA, SAMTOR, RILP, SERINC2, INPP5E, DDX60

Column: mmc3.xlsx-fdr_bp_mm-Unnamed_202
Caption: BiNGO analysis of enriched DEGs
Genes (6): PHC1, E2F7, FOXL2, COMT, SEZ6L2, NAA16

Column: mmc3.xlsx-fdr_bp_mm-Unnamed_203
Caption: BiNGO analysis of enriched DEGs
Genes (7): CCDC28B, INPP5K, S100P, SAXO6, PSORS1C1, AFAP1L1, TRIM45

Column: mmc3.xlsx-fdr_bp_mm-Unnamed_204
Caption: BiNGO analysis of enriched DEGs
Genes (8): SLC25A16, CERT1, SACK1G, PSCA, H3C8, HOMER1, TAF4, MTLN

Column: mmc3.xlsx-fdr_bp_mm-Unnamed_205
Caption: BiNGO analysis of enriched DEGs
Genes (8): CPVL, HOMER2, PDZD4, H3C2, PCDH7, GIGYF1, MTCL1, H2AC8

Column: mmc3.xlsx-fdr_bp_mm-Unnamed_206
Caption: BiNGO analysis of enriched DEGs
Genes (6): TBX3, CDR2, HAX1, RPL26L1, MEX3C, ODF2L

Column: mmc3.xlsx-fdr_bp_mm-Unnamed_207
Caption: BiNGO analysis of enriched DEGs
Genes (6): COBLL1, NPC2, NFATC4, TRMT1L, H2AC6, CYFIP2

Column: mmc3.xlsx-fdr_bp_mm-Unnamed_208
Caption: BiNGO analysis of enriched DEGs
Genes (6): ISOC1, RPL39L, LMO1, EHD1, GSTZ1, VIT

Column: mmc3.xlsx-fdr_bp_mm-Unnamed_209
Caption: BiNGO analysis of enriched DEGs
Genes (6): SLC25A4, GABPB2, NUS1, SZT2, MYO1E, EHD2

Column: mmc3.xlsx-fdr_bp_mm-Unnamed_210
Caption: BiNGO analysis of enriched DEGs
Genes (7): ANKZF1, MEX3A, NMB, AHDC1, PHYH, BACH1, TSPAN15

Column: mmc3.xlsx-fdr_bp_mm-Unnamed_211
Caption: BiNGO analysis of enriched DEGs
Genes (7): KLHL29, NUB1, LMO4, PPP1R15B, CARMIL2, PINK1, ADI1

Column: mmc3.xlsx-fdr_bp_mm-Unnamed_212
Caption: BiNGO analysis of enriched DEGs
Genes (8): NDUFB9, CCDC134, KAZN, CEP83, MYC, STAC, PPP6R2, DENND2B

Column: mmc3.xlsx-fdr_bp_mm-Unnamed_213
Caption: BiNGO analysis of enriched DEGs
Genes (7): ZNF852, COL15A1, CDPF1, STK11IP, UQCC2, ZXDB, CEP89

Column: mmc3.xlsx-fdr_bp_mm-Unnamed_214
Caption: BiNGO analysis of enriched DEGs
Genes (7): EFHD2, CDKN1A, INSR, CREB3L2, PCOLCE2, NOP53, ALG12

Column: mmc3.xlsx-fdr_bp_mm-Unnamed_215
Caption: BiNGO analysis of enriched DEGs
Genes (7): TMEM230, RECK, PPM1L, ATP1B3, EXO5, BTG1, RTTN

Column: mmc3.xlsx-fdr_bp_mm-Unnamed_216
Caption: BiNGO analysis of enriched DEGs
Genes (7): AHI1, JUNB, CERK, ANKEF1, ANXA10, USH1C, SMG9

Column: mmc3.xlsx-fdr_bp_mm-Unnamed_217
Caption: BiNGO analysis of enriched DEGs
Genes (7): NMI, MT1X, AP5B1, PPM1H, ALPP, PHF7, IER3

Column: mmc3.xlsx-fdr_bp_mm-Unnamed_218
Caption: BiNGO analysis of enriched DEGs
Genes (7): SMIM10, NTN4, ZNF165, LYST, LDLRAD4, STAM, PXMP4

Column: mmc3.xlsx-fdr_bp_mm-Unnamed_219
Caption: BiNGO analysis of enriched DEGs
Genes (6): TRIM65, PHF13, ICAM5, PARD6G, ZNF160, VSIG10

Column: mmc3.xlsx-fdr_bp_mm-Unnamed_220
Caption: BiNGO analysis of enriched DEGs
Genes (7): C1QTNF6, AMOTL2, FURIN, DAPK2, LOX, PARP14, NUDT5

Column: mmc3.xlsx-fdr_bp_mm-Unnamed_221
Caption: BiNGO analysis of enriched DEGs
Genes (7): LRP3, SOX13, IL27RA, PARP12, CLASRP, PEA15, MYADM

Column: mmc3.xlsx-fdr_bp_mm-Unnamed_222
Caption: BiNGO analysis of enriched DEGs
Genes (7): TIMP3, PARP10, PHACTR4, SYTL5, ICAM1, H2BC5, CXXC5

Column: mmc3.xlsx-fdr_bp_mm-Unnamed_223
Caption: BiNGO analysis of enriched DEGs
Genes (5): FBLN7, CIC, LGALS3, SLC25A27, SLC35E2B

Column: mmc3.xlsx-fdr_bp_mm-Unnamed_224
Caption: BiNGO analysis of enriched DEGs
Genes (6): IDI1, MT2A, BCAS4, TIMP4, NCEH1, KLHDC9

Column: mmc3.xlsx-fdr_bp_mm-Unnamed_225
Caption: BiNGO analysis of enriched DEGs
Genes (7): NMU, PMEL, SLC25A29, RINL, GRAMD2B, CPED1, DOCK6

Column: mmc3.xlsx-fdr_bp_mm-Unnamed_226
Caption: BiNGO analysis of enriched DEGs
Genes (7): IFT81, PRR7, ANP32E, PXK, COPZ2, IFI16, TRIM29

Column: mmc3.xlsx-fdr_bp_mm-Unnamed_227
Caption: BiNGO analysis of enriched DEGs
Genes (7): TRIM62, SLITRK4, TRMT13, PXN, CDYL2, PEG10, GPR161

Column: mmc3.xlsx-fdr_bp_mm-Unnamed_228
Caption: BiNGO analysis of enriched DEGs
Genes (8): CHRNA9, BEND3, HADHB, H4C8, ANPEP, YME1L1, SOWAHC, VPS9D1

Column: mmc3.xlsx-fdr_bp_mm-Unnamed_229
Caption: BiNGO analysis of enriched DEGs
Genes (7): NVL, PIEZO2, FBLN1, GCHFR, TMEM255B, TRMT11, CCL2

Column: mmc3.xlsx-fdr_bp_mm-Unnamed_230
Caption: BiNGO analysis of enriched DEGs
Genes (7): ALG10B, LRRC8B, CC2D1A, MIMS1, FBLN5, COL25A1, CCDC97

Column: mmc3.xlsx-fdr_bp_mm-Unnamed_231; mmc3.xlsx-fdr_cc_mm-Unnamed_231
Caption: BiNGO analysis of enriched DEGs
Genes (6): ATXN7L2, SACK1G, CLIC3, ZEB2, ASF1B, ZNF621

Column: mmc3.xlsx-fdr_bp_mm-Unnamed_232
Caption: BiNGO analysis of enriched DEGs
Genes (7): FTCDNL1, SMIM19, KIFC2, SPA17, SH3KBP1, ATP9A, HRH1

Column: mmc3.xlsx-fdr_bp_mm-Unnamed_233
Caption: BiNGO analysis of enriched DEGs
Genes (6): BICDL1, CHST11, ZMAT3, LANCL1, DMKN, CCDC78

Column: mmc3.xlsx-fdr_bp_mm-Unnamed_234
Caption: BiNGO analysis of enriched DEGs
Genes (8): SH2B1, COBL, TTC28, EPB41L4A, S100A16, FBXO2, GAS1, UAP1L1

Column: mmc3.xlsx-fdr_bp_mm-Unnamed_235
Caption: BiNGO analysis of enriched DEGs
Genes (7): GLIPR2, RAD21, PLEKHO1, TMEM222, KCNK15, UQCC2, BEND6

Column: mmc3.xlsx-fdr_bp_mm-Unnamed_236
Caption: BiNGO analysis of enriched DEGs
Genes (7): CHST13, PLIN2, CYB5B, BCS1L, FLOT1, IDH1, NEMP2

Column: mmc3.xlsx-fdr_bp_mm-Unnamed_237
Caption: BiNGO analysis of enriched DEGs
Genes (8): TPD52L1, CNPPD1, HAX1, S100A14, ANGPTL4, SEPSECS, PRMT6, MFSD12

Column: mmc3.xlsx-fdr_bp_mm-Unnamed_238
Caption: BiNGO analysis of enriched DEGs
Genes (7): MANBA, GAREM2, MGLL, ZNF148, TLX3, NELL2, PROSER2

Column: mmc3.xlsx-fdr_bp_mm-Unnamed_239
Caption: BiNGO analysis of enriched DEGs
Genes (7): PI4KA, GAREM1, PABPC1L, DDX59, TSC22D3, ZNF146, GRAMD1B

Column: mmc3.xlsx-fdr_bp_mm-Unnamed_240
Caption: BiNGO analysis of enriched DEGs
Genes (7): GRAMD1A, ZNF611, ADGRB2, SPACA6, NOG, PXMP4, S100A11

Column: mmc3.xlsx-fdr_bp_mm-Unnamed_241
Caption: BiNGO analysis of enriched DEGs
Genes (8): SMAP2, NFIX, RNF208, CRISPLD2, RHOF, S100A10, LRP10, METTL27

Column: mmc3.xlsx-fdr_bp_mm-Unnamed_242
Caption: BiNGO analysis of enriched DEGs
Genes (7): ZCCHC2, PTPN2, NIBAN1, TENT5A, FZD1, MT1F, AHDC1

Column: mmc3.xlsx-fdr_bp_mm-Unnamed_243
Caption: BiNGO analysis of enriched DEGs
Genes (8): ATOSB, MT1G, ZNF142, KLHDC9, SPACA9, IGFN1, DHFR2, LMBRD2

Column: mmc3.xlsx-fdr_bp_mm-Unnamed_244
Caption: BiNGO analysis of enriched DEGs
Genes (7): TNNT1, DNAH17, KDM5B, PLEKHB2, TRABD, PAPSS2, FAM76A

Column: mmc3.xlsx-fdr_bp_mm-Unnamed_245; mmc3.xlsx-fdr_cc_mm-Unnamed_245
Caption: BiNGO analysis of enriched DEGs
Genes (6): OGFOD3, FAM20C, CHKA, ARFRP1, BCORL1, THRB

Column: mmc3.xlsx-fdr_bp_mm-Unnamed_246
Caption: BiNGO analysis of enriched DEGs
Genes (7): NUFIP2, ALDOC, PRXL2B, FZD7, PXYLP1, UBE2L6, TRIM11

Column: mmc3.xlsx-fdr_bp_mm-Unnamed_247
Caption: BiNGO analysis of enriched DEGs
Genes (8): SOWAHC, RHOV, BRAF, ZDHHC8, MT1E, GPNMB, PCOLCE2, CUEDC1

Column: mmc3.xlsx-fdr_bp_mm-Unnamed_248
Caption: BiNGO analysis of enriched DEGs
Genes (6): SLC16A13, YBX2, LUZP2, MAPT, IFI35, NUMBL

Column: mmc3.xlsx-fdr_bp_mm-Unnamed_249
Caption: BiNGO analysis of enriched DEGs
Genes (8): SNAPC5, CYB5D2, KPTN, EPB41, FA2H, PPM1H, TMEM45A, TAF9B

Column: mmc3.xlsx-fdr_bp_mm-Unnamed_250
Caption: BiNGO analysis of enriched DEGs
Genes (7): EPAS1, RCC1, IFI6, CASP9, LENG8, PPP5C, MBNL3

Column: mmc3.xlsx-fdr_bp_mm-Unnamed_251
Caption: BiNGO analysis of enriched DEGs
Genes (5): SLC6A9, SEPTIN6, AKAP7, FARP1, RBM47

Column: mmc3.xlsx-fdr_bp_mm-Unnamed_252
Caption: BiNGO analysis of enriched DEGs
Genes (8): PRR5L, KRT80, CCNL2, CDKN2C, SDC3, TNFSF9, SIX5, NPL

Column: mmc3.xlsx-fdr_bp_mm-Unnamed_253
Caption: BiNGO analysis of enriched DEGs
Genes (6): CWF19L2, ABRAXAS1, RASIP1, GSN, MCF2L, EPHB2

Column: mmc3.xlsx-fdr_cc_mm-Unnamed_5
Caption: BiNGO analysis of enriched DEGs
Genes (8): RSAD1, SWI5, MTERF1, TGFB1I1, DNM3, ATP5F1C, DHRS7, STAT5A

Column: mmc3.xlsx-fdr_cc_mm-Unnamed_6
Caption: BiNGO analysis of enriched DEGs
Genes (7): LPCAT1, TRAPPC6A, NSMCE2, RTTN, CACNA2D3, NFIB, YES1

Column: mmc3.xlsx-fdr_cc_mm-Unnamed_9
Caption: BiNGO analysis of enriched DEGs
Genes (8): TMEM182, FEZ2, PTK6, TRMT1L, ZNF333, OAS3, PPP1R3C, STAC2

Column: mmc3.xlsx-fdr_cc_mm-Unnamed_10
Caption: BiNGO analysis of enriched DEGs
Genes (8): PRPF31, ZBED3, COL6A1, FMN2, CPED1, ZNF331, CPLANE2, CCNY

Column: mmc3.xlsx-fdr_cc_mm-Unnamed_11
Caption: BiNGO analysis of enriched DEGs
Genes (7): RABL3, NUCKS1, CYB561D1, CARMIL2, H2BC11, ANKRD13B, NET1

Column: mmc3.xlsx-fdr_cc_mm-Unnamed_12
Caption: BiNGO analysis of enriched DEGs
Genes (7): PRSS23, MSRA, TXNIP, ABRAXAS1, ARHGAP35, PROS1, ZC2HC1A

Column: mmc3.xlsx-fdr_cc_mm-Unnamed_13
Caption: BiNGO analysis of enriched DEGs
Genes (8): GLI3, ARHGAP44, NBEAL2, THBS1, IFT81, CLU, ALPK1, PTK7

Column: mmc3.xlsx-fdr_cc_mm-Unnamed_14
Caption: BiNGO analysis of enriched DEGs
Genes (8): EPHA2, FGF2, ING5, ATF6, THBS4, SPAG16, FBL, CPLANE2

Column: mmc3.xlsx-fdr_cc_mm-Unnamed_15
Caption: BiNGO analysis of enriched DEGs
Genes (8): OPTN, ANKEF1, OGFRL1, EEIG2, FEZ2, NRP1, CDC14B, L3MBTL3

Column: mmc3.xlsx-fdr_cc_mm-Unnamed_16
Caption: BiNGO analysis of enriched DEGs
Genes (7): WASHC3, UGP2, NRBP2, CSRP2, ATF3, SYNM, TMEM87B

Column: mmc3.xlsx-fdr_cc_mm-Unnamed_17
Caption: BiNGO analysis of enriched DEGs
Genes (8): CSRNP2, CSRP1, RAB42, RABL3, KCTD1, L3MBTL2, SET, MCRIP1

Column: mmc3.xlsx-fdr_cc_mm-Unnamed_18
Caption: BiNGO analysis of enriched DEGs
Genes (7): ECM1, WNK2, CHL1, HLX, ALDH3A1, MPC2, NLRX1

Column: mmc3.xlsx-fdr_cc_mm-Unnamed_19
Caption: BiNGO analysis of enriched DEGs
Genes (7): MAPK6, CRABP2, MST1R, COL4A4, PLS3, TRIM2, TRMT13

Column: mmc3.xlsx-fdr_cc_mm-Unnamed_20
Caption: BiNGO analysis of enriched DEGs
Genes (8): IL13RA1, EOGT, MAPK4, ANKRD18B, ANXA7, PDGFA, RAB11FIP1, SH3RF1

Column: mmc3.xlsx-fdr_cc_mm-Unnamed_21
Caption: BiNGO analysis of enriched DEGs
Genes (9): PTMS, SELENOW, PLS1, GBP3, LYPD3, CYSTM1, GPR137, APH1B, IDNK

Column: mmc3.xlsx-fdr_cc_mm-Unnamed_22
Caption: BiNGO analysis of enriched DEGs
Genes (8): RNF150, ELMO1, TRMT11, QPCTL, PPP3CB, ZC3HAV1, TLE4, DHX34

Column: mmc3.xlsx-fdr_cc_mm-Unnamed_23
Caption: BiNGO analysis of enriched DEGs
Genes (7): ADAMTS10, BRD1, SCG5, LIMK2, TSPAN9, NUDCD1, CSGALNACT1

Column: mmc3.xlsx-fdr_cc_mm-Unnamed_24
Caption: BiNGO analysis of enriched DEGs
Genes (8): RAC3, OTULINL, ELMO3, KCMF1, ZNF703, SLC4A7, SERPINB1, DEDD2

Column: mmc3.xlsx-fdr_cc_mm-Unnamed_25
Caption: BiNGO analysis of enriched DEGs
Genes (8): PRPSAP1, SLC2A13, PDE10A, SWI5, PHGDH, FTCDNL1, RELL2, TLE2

Column: mmc3.xlsx-fdr_cc_mm-Unnamed_26
Caption: BiNGO analysis of enriched DEGs
Genes (7): TENM3, IL11, MAGI3, TESC, SYMPK, RAI14, HACD1

Column: mmc3.xlsx-fdr_cc_mm-Unnamed_27
Caption: BiNGO analysis of enriched DEGs
Genes (8): TEDC2, IL18, WDR62, RCE1, TNNC1, RHOT2, SWAP70, MT-ND6

Column: mmc3.xlsx-fdr_cc_mm-Unnamed_28
Caption: BiNGO analysis of enriched DEGs
Genes (7): BICDL1, PRPF40B, A2M, USP2, AKNA, TDRKH, ITPK1

Column: mmc3.xlsx-fdr_cc_mm-Unnamed_29
Caption: BiNGO analysis of enriched DEGs
Genes (9): RDH10, MTMR4, SNX7, CEP131, PRSS16, C5AR2, PPP3CB, GAB2, PID1

Column: mmc3.xlsx-fdr_cc_mm-Unnamed_30
Caption: BiNGO analysis of enriched DEGs
Genes (8): LTBP4, CTTNBP2NL, AFMID, DYRK1B, NUDCD1, TMEM94, PAX6, RAB11FIP3

Column: mmc3.xlsx-fdr_cc_mm-Unnamed_31
Caption: BiNGO analysis of enriched DEGs
Genes (7): PLAC8, STING1, N4BP2, TLE6, DEPDC7, ARHGAP17, C4BPB

Column: mmc3.xlsx-fdr_cc_mm-Unnamed_32
Caption: BiNGO analysis of enriched DEGs
Genes (7): ZBED4, SULT1A2, PHGDH, GAN, FZD10, PYGO1, FAM124A

Column: mmc3.xlsx-fdr_cc_mm-Unnamed_33
Caption: BiNGO analysis of enriched DEGs
Genes (8): MORF4L1, LTBP3, PITPNM3, JAG1, ZCCHC24, ZBED3, SERPINB6, CLDN1

Column: mmc3.xlsx-fdr_cc_mm-Unnamed_35
Caption: BiNGO analysis of enriched DEGs
Genes (8): BACE2, LRRN2, RAB31, TSC22D3, PABPC1, DTX4, NCAPH2, LACTB

Column: mmc3.xlsx-fdr_cc_mm-Unnamed_36
Caption: BiNGO analysis of enriched DEGs
Genes (6): CPLX1, LSM11, PROSER3, FJX1, MICAL2, PLCB4

Column: mmc3.xlsx-fdr_cc_mm-Unnamed_37
Caption: BiNGO analysis of enriched DEGs
Genes (8): S100A10, SLCO2A1, MRAS, UBASH3B, NR2F1, IFI44, TAGLN, PSORS1C1

Column: mmc3.xlsx-fdr_cc_mm-Unnamed_38
Caption: BiNGO analysis of enriched DEGs
Genes (8): ZNF599, ZFP36L1, FN1, ANLN, XYLB, FAM8A1, NEXN, AFAP1L1

Column: mmc3.xlsx-fdr_cc_mm-Unnamed_39
Caption: BiNGO analysis of enriched DEGs
Genes (8): EIF2AK2, IGFN1, GOLGA8A, CAPG, ARHGAP12, HES6, ZNF114, WNK2

Column: mmc3.xlsx-fdr_cc_mm-Unnamed_40
Caption: BiNGO analysis of enriched DEGs
Genes (8): ARHGAP22, ID2, LARP6, NAPG, PKIB, PLCB2, CCDC24, MEF2C

Column: mmc3.xlsx-fdr_cc_mm-Unnamed_41
Caption: BiNGO analysis of enriched DEGs
Genes (7): ARHGAP21, MSX1, AIF1L, DVL1, ID1, ZNF283, HBEGF

Column: mmc3.xlsx-fdr_cc_mm-Unnamed_42
Caption: BiNGO analysis of enriched DEGs
Genes (9): PKIB, ANKRD18B, PLXNA2, PDZD4, PCNT, CEP83, MPND, ARK2C, STARD8

Column: mmc3.xlsx-fdr_cc_mm-Unnamed_43
Caption: BiNGO analysis of enriched DEGs
Genes (7): AVPI1, DPP7, FASN, CYSTM1, IL32, PHLPP2, FIBCD1

Column: mmc3.xlsx-fdr_cc_mm-Unnamed_45
Caption: BiNGO analysis of enriched DEGs
Genes (8): AP1M2, SC5D, RCOR2, NMT2, CAPS2, COBLL1, HSPG2, MAP3K3
